Paper: PMC10287692
Source: Rummagene, which extracts columns of genes from supplementary tables. Genes are given as human symbols even where the study used another organism, and not in the table's order.

Column: 41467_2023_39263_MOESM6_ESM.xlsx-Figure_4c-Figure_4c
Genes (13): HSP90AB1, KRAS, CCND3, ERBB2, ERBB3, IL7R, FGFR2, CDK6, EGFR, MDM2, CCND1, CCNE1, MYB

Column: 41467_2023_39263_MOESM6_ESM.xlsx-Sup_Figure_4b-Supplementary_Fig_4b
Genes (2481): SNRPD1, MSTO1, CCNT1, DNMT3B, TUSC2, OGFOD2, MAGEF1, COPZ2, VAMP5, MORN1, DLG4, PSMB2, NTF4, MRPL55, GCOM1, CCDC152, GSTO2, CD300A, GRB2, CLIC1, DDX52, NDRG2, LRRC32, NPDC1, RRP1, CDC42EP4, P2RY2, RGS14, CEACAM7, SLC9A5, ATAD3C, MDK, KRTAP2-2, MRPS12, CDK2, ZNF217, WFDC8, DYNLRB1, CRCT1, PRPF3, RAD9A, SP2, SLC18A1, USP39, PHF20, MYADML2, HORMAD1, KRT40, SULF2, MUC1, RPL29, BLZF1, CST6, WFDC5, MYO15B, YKT6, MAPK7, AP4B1, HOXB6, RAB6A, SNX27, RPL28, KRTAP4-2, SLA2, DPF1, MUL1, GATA5, BRME1, SLC17A7, SMNDC1, PPT2, ZDHHC11, MAD2L1BP, COQ9, ZNF335, SPINK4, GPR142, ORAI1, CRLF3, RPS3, RIN1, UEVLD, ARHGEF2, KIAA0232, SLC61A1, TSLIG1, SLAMF1, TDRKH, FHOD1, PDRG1, GDAP1L1, CISD3, KRT33A, SFTPC, GAL3ST3, RRP1B, C1QC, CAPN8, SLC35A3, KLF1, GJC2, PREPL, STAC2, LRCH4, APLP2, RAB31, KRT16, CTSW, CD79A, KDELR2, DFFA, DEDD, TEKT2, TMEM222, BLMH, ZNF486, RASSF7, YY1AP1, C6orf15, FGR, APTX, MYO18A, CD3D, ZFP36L1, CREB3L1, SLAMF9, BPNT1, SPINT4, SLC39A2, GATA6, LDHA, SULT1C4, CEACAM16, CDR2L, ARHGAP9, C2CD4D, GSX1, CACNA1G, ERN1, ABHD11, ZKSCAN1, SPIC, RER1, TMEM41A, BIRC5, HCRTR1, B3GNT2, PHF7, S100A9, SPAG9, KRT38, ACLY, PACSIN3, NCR2, IL22RA1, ATOH8, NBL1, MRPS35, SLC35H1, MED20, NCSTN, AHDC1, MIP, SEZ6, MAN1A2, TMEM200C, NDOR1, DENND4B, CTU1, EDEM2, COPE, IGSF8, HSPB9, PURG, SSRP1, PBX2, MXRA8, CEP72, PTGR1, TMEM150A, PGD, PARP3, CRK, PEDS1-UBE2V1, CLDN7, ELMO3, HIP1R, CCDC28B, FBXO9, PPP1CA, ORMDL3, SHISA5, NDUFB7, CTAGE1, ANKRD29, ZC3H12C, KLF3, NME2, CELSR2, HSPA1L, DACT3, CGNL1, RNF186, ARCN1, EMID1, ST6GALNAC6, SIGLEC16, ADIG, BTBD18, UBE2C, TMEM95, DIABLO, FAM86B2, REP15, ACTR5, ACSF2, GPR179, IZUMO1, C2orf68, RAB24, VWA2, HLA-A, RDX, LAMA5, GPR3, WDR81, LIAS, KIF5A, SRF, DOK4, SLC29A2, ZFP36L2, ILDR2, OSBPL7, ZNF341, ABCC3, RAB5C, CDK2AP2, RAB5B, ASH1L, BARX2, RPS6KB2, CTDSP2, RPL18, C19orf53, RNH1, WDR3, RCCD1, SDR39U1, NOL12, AQP11, LYZ, LCK, NFE2L1, KLHL35, CORT, DDAH2, IGHMBP2, ACY3, BTBD17, ARHGEF1, POGK, ABCF1, CHD8, DHRS13, SERPINH1, PDK2, MMP24, GPR161, KCTD2, CCND3, ILKAP, JUP, RNF183, TIMM17A, THBS3, ACOT8, NCOA6, SSTR3, TTPAL, TBC1D14, POU2F1, C5AR1, VEGFA, LTAP1, AQP10, ERBB2, OSBPL1A, PLEKHG3, ZNF682, CABP4, LGALS2, RBM4B, GNLY, PFDN2, CERKL, KIAA0319L, MFAP4, S100A11, NLGN2, NFKBIB, TARDBP, CPNE9, UBE2Q1, DEFB123, C4B, RBBP4, CTSK, TLR5, TMEM278, RASL10A, MRPL21, ABHD3, GCK, C1QA, FES, TMEM208, TIGD3, TBC1D22B, PPM1M, ZNF404, SLC16A5, OPN1SW, SLAMF6, RBM20, UGT3A1, KRTAP4-12, TRERF1, SPNS3, PTHLH, AQP5, IL27RA, SAMD11, S100A5, PFDN5, S100A7, TREM1, CPNE1, CRLF1, APOL4, RASSF8, AGER, NPR1, PRPF8, AAMP, WFDC9, PTPN7, RNASE8, SEMA4A, TSG101, TMEM151B, TMEM141, SRMS, MBTD1, CIZ1, FLOT2, ATP6V1F, LPL, EIF3I, EFEMP2, SLPI, PPFIBP1, PECAM1, UBC, NAT8, SLC35F3, NUP85, SGK2, UNC13D, EVI2B, CD300LF, CIROZ, SP7, RPL19, SYT2, PLA2G4D, TP53INP2, SLC27A3, SULT2A1, CCDC51, SYCE2, MRPS18A, TIE1, PRDM10, CASC3, IFIT3, GNG10, ARRB1, ADAD2, ZNF334, SYT11, ARMC2, CCDC9, VHL, TAMALIN, RAC2, ESPN, NR2E1, ZNF333, APIP, FJX1, BAG4, VRK3, MTIF3, PABPC1L, DDB2, C17orf78, NEURL4, BEST2, IRF7, ZSWIM3, EHBP1L1, GNAI2, CLNS1A, CNOT12, ABHD14B, C20orf173, TPRX1, CD3G, TOMM6, CYP21A2, TACR2, RPRD1B, RPTN, TTLL3, NNAT, RRAD, TLX2, CEACAM19, OR5AU1, TNFRSF21, TSPAN15, THAP3, DYNLT4, MAN1B1, NOL3, GATA4, KLHL38, SPINK8, UTP18, TTR, ZNF283, LENEP, WDR31, MRPL24, ADAR, COL8A2, S100A4, OSBPL2, VPS37B, PTPN5, CD48, ZSWIM4, B9D1, FBXW12, KPNA6, AAAS, LPIN3, SLC25A40, TREH, PRR7, HSP90AB1, RBM34, SHISA4, TFB2M, EBNA1BP2, FAM131C, CTSS, IPO11, ALAD, BMPER, INS, ERLIN2, PAMR1, ARSG, HOXB8, POLR2L, GTF3A, KRT81, MYL6, SEMA3F, RPS26, PFN3, ZMYND10, ISG15, IQCF1, MAP3K12, CTSA, SIK1, CUL7, PLEKHO1, ANGEL1, FADS6, FDPS, XYLT2, TMEM59L, DCTN2, PRKD2, CDSN, DDR1, SAMD14, CES3, BEST4, FKBP10, TAS1R3, SLC2A10, ZC3H7A, FKBP8, MICAL1, DHRS11, EFR3A, SPRYD4, TRIM17, HSD17B6, SSBP4, ABCA2, PPP1R1B, ADRA2A, TOMM34, ZBTB8B, GGCX, CYTH1, YTHDF2, PGLYRP4, IMPACT, FAM171B, FUZ, KCNK1, STK38L, GJD3, CABYR, CHAD, PKN1, SOCS3, SLBP, KRTCAP2, ABHD14A, MBD6, TMEM190, NME1, SUMO2, TMPRSS12, NAT9, P2RY6, ADCY10, B4GALT3, ZNF583, NACA, MYEOV, KRT17, EFNA4, LST1, PDXP, SSNA1, ALG14, RNF169, CCDC136, HTRA2, PGLYRP3, CHRNB2, SNX3, CH25H, SFTA2, FOXP4, EIF5, RHBDD3, HOXC8, SERINC2, HOXC5, ANAPC11, C1orf54, FXYD7, SOX10, TNXB, DEFB121, TOP1, ARL5C, DHX34, ISG20L2, CIB1, KCTD19, CES2, SSR2, LRRC43, UPF1, LRRC15, GH1, LGALS7B, GAS2L1, RNF138, SLC3A1, HDDC3, SUSD3, S100PBP, HLA-E, PLA2G2E, CDC37, SYS1, TBKBP1, CNR2, FOXRED2, FAM3B, NTSR1, TRADD, OTUD3, TMEM217, ZHX1, GCDH, TMEM39B, SNX7, POU2AF2, MAP1LC3A, DSC3, TADA2B, POFUT1, CPA3, SPTY2D1, CFAP141, LRRC70, APEX1, SFPQ, GUCA1A, MYH7B, CDC42EP1, SAMD7, SLC6A18, ATP6V1B2, SESN1, TAF4B, HES6, NCOA3, TBC1D10C, MATCAP1, ICMT, RAG2, KRTAP4-11, NEUROD1, LRRC46, TMIGD1, BHLHE23, MUC21, DDX27, FUT2, DDX49, AFG3L2, SERPINF1, IGF2, RNF207, CHRM4, NAT14, CUL5, SAR1A, DIDO1, BTG3, KRT26, C11orf21, KLHDC8A, CHST3, KRTAP9-4, GNB1, CHMP4B, LRRC34, TRPT1, GOSR1, PLIN2, NEURL2, CANT1, CBX8, KRTAP1-3, ZNF90, EGFL8, KLC2, LY6G5B, BHLHE41, GTF2H4, CD55, SLC32A1, PRICKLE4, PHF20L1, SSTR2, CPB1, FKRP, MTA3, GLS2, CYP3A7, ILF2, KCNK17, CEACAM5, MEX3A, PSAP, NUTF2, PTCH2, RPL22, TYMS, SMYD4, LRP5, KASH5, DCST2, NIP7, ENTPD2, ZNF726, MEIS3, TUBD1, HYAL3, SMG5, RWDD3, HAP1, FANCI, GDF5, CALM3, SLC17A9, LRRC26, CST7, CALCOCO2, KRT32, RPS21, DEFB118, OMP, HEG1, CYB561D2, RAB42, KPTN, ATP8A1, OIT3, BLTP2, C6orf47, ZNF133, IKZF3, NOL6, UQCRFS1, NAE1, BAP1, MIXL1, CATSPER1, AIRE, VAPA, RIMS4, CIMIP2A, PCIF1, E2F1, TCAP, PALM3, MRPS7, PPP1R11, LTB, TSGA10IP, CEACAM6, EFNA1, OPN5, TRAF6, TRAF2, CDC42EP2, WNT3A, APOM, GIT1, KRTAP3-1, CD74, IQGAP1, NFRKB, KRTAP9-8, YEATS4, KRT24, BLCAP, C12orf71, IFT54, CBX2, MRPL10, PRR5L, OPRD1, MRPS21, FBXW5, MRPS10, TBX15, ZNF469, THAP11, DVL2, SMU1, ARHGAP23, SMURF1, NDC80, DDHD2, ARF6, CCND1, RCSD1, DBNDD2, ADCY6, PLAT, COX6B2, HOXB4, SSH2, C1orf216, GPBAR1, CAMP, SLC13A3, FGFR3, SPNS2, LRRIQ4, NRN1L, C1QB, NRSN2, CABP2, ARF3, SHISA3, PPBP, MAPRE1, TUBB, CRX, UQCRHL, OAT, PHF12, YOD1, LOXL3, FUT5, MSTN, SCAMP3, WFDC13, RPL9, ZNF697, SDR9C7, ZG16B, SACK1E, CSNK2B, DCAF15, TRMT61A, FARSA, PACS1, NFKBIL1, FAM53B, TFAP2E, PLEKHN1, PNRC2, ITGB7, PIP5K1A, TEX2, YWHAB, SPACDR, TCIRG1, SPMAP1, ZSWIM6, MED21, NUP37, B3GNT4, NR4A1, CX3CL1, C4BPA, CSTB, EPRS1, SMTNL2, TUFT1, FAM89B, NHERF1, C19orf12, DNAI7, TM4SF18, MYL12A, NGRN, GNMT, KRT37, EIF2A, VANGL2, PLAU, LRP3, CAMK1, PCP4L1, L3MBTL4, USP21, SIGLEC9, FGF4, CEBPG, GTF3C5, ESPL1, PLAGL2, HRH3, S100A8, TARS2, SEMA3G, GGA1, ABHD4, KCNE3, FBXO28, ATP13A5, CCNE1, KLHL33, FAM53A, IRGC, CEL, UCP2, MORN3, PSMB4, RNASE1, BCL2L1, EIF4B, PAQR6, KRT23, NINJ1, MRPL48, GTPBP2, ANAPC2, S100A7A, TMEM151A, DAD1, MDM4, CR2, NR1H3, SDF2, TMEM167B, IFTAP, ACTN4, RAB25, PHPT1, PLXNB1, ACAP1, KRTAP9-2, FUT1, CTRL, ADSS1, IL17RE, MEP1B, POP7, KLC4, LELP1, ALAS1, KRTAP4-3, FURIN, ATP8B2, SPRR2F, CA7, SDC4, MTNAP1, UBE2V1, PLEKHB1, PPP1R9B, PTH2, SARS2, CGN, TM7SF3, NFKBIE, CENPT, WHR1, GUCY2D, TNF, RAB1B, KBTBD8, OASL, RNASE7, VEGFB, UBR2, GSTA4, TYSND1, TDRD10, EFCAB5, PLSCR3, GPATCH4, MDGA1, HECTD1, INTS3, NOC2L, ADAMTS8, SLC22A7, TREX1, TMEM52, SLAMF7, PRRT4, MYOM1, UBQLN4, ATAD3A, ANXA4, HOXB7, PRRT3, SLC7A10, CCDC85B, RPS14, RPP21, KRT15, SLC35B2, MUC13, PCYT2, CGB8, TH, C11orf87, VWA1, RECQL5, SEMA3B, KRTAP4-8, SFRP1, CEP250, HNF4A, NR1I3, CBX4, MICA, CAT, PHF13, PIPOX, GAST, RNASEH2A, RIOK3, RAPGEFL1, COPA, DCAF8, DNAJC12, MRPL20, PARM1, MX2, ECM1, GPR153, BCAT1, TMCO4, MYG1, LRRC36, MANBAL, MRGPRD, LYPD5, NSMCE4A, UBE2Z, EIF1, SKIL, SMPD2, SENP2, KRT34, GABARAP, LIMK1, NFS1, SLC44A3, KRTAP4-4, NAB2, FAM91A1, ANKRD13D, NDUFV1, PEF1, MYOM3, OC90, EIF3D, TACC3, HSPA1A, CBLC, THEM5, GBGT1, NHLH1, CD300E, TRIM44, GNAT1, MAP3K6, DSG4, S100A3, OBP2B, MAT2A, HOXC6, TAF8, DNTTIP1, LSG1, PLXNA2, AUP1, PIGS, NDST2, RNF114, ENPP7, S1PR4, ARFGAP2, FAM167B, PPP2R5D, HES1, MRPL2, ADCYAP1, PGC, YIF1A, FOSL1, APOL3, USH1G, PYGO2, PEDS1, NUDT22, GSTA1, IL31, RRP9, NKIRAS2, TLR9, C2orf42, PF4V1, DUSP4, WDR75, TRIM65, SNRPD3, MYCBPAP, FDXR, KRTAP4-9, FLG2, ACSS1, PSKH1, PSMD4, SNAI1, MTX1, PEX10, NPC1, HOMER3, SLC44A4, LEMD1, MRM1, GFI1B, RNPEP, DNAJA1, RPGRIP1, STEAP4, NIT1, CRTC2, RARG, B3GNT9, ATAD3B, UBE2T, TARBP1, MED11, SLC29A1, RAB13, MMRN1, PIGR, KCNJ9, MED24, ISYNA1, VARS1, DUSP7, ATP1B1, ZNF664, ZBTB17, OLFM4, CTBP2, PPP1R10, LRRC59, GHDC, KRT8, KLK14, PHC3, PLCG1, GIGYF1, GPRC5C, CXCL3, DNAJC25, UPB1, KCTD11, CSF3, FLG, CBLN3, CREG1, RPUSD3, MYL6B, KLHL10, RORC, SASS6, PFN4, LY6G6C, CHRNA9, CRABP2, DPF2, NDUFS8, DRC5, TIPRL, CFAP144, RASSF6, FAM161A, KRTAP17-1, VSX1, ANXA13, CAMK2G, KRT36, RPN2, PDX1, PHOX2B, C20orf144, SAMD1, RASGRP2, CGB5, EPB41L1, FXYD5, KRT25, CNIH4, TRIM31, ID1, ZC3H10, H2BC26, RND1, TWF2, PTMA, AGR2, HOXB3, ZBTB35, EVI2A, CPD, FBXL18, POP4, DBF4, PLA2G12B, ISOC2, NOTCH1, HOXB9, BNIPL, C8orf76, PTGIR, TSKU, SKIC2, BAG5, DPM3, SERP1, PROCR, IKZF4, PEX39, COX4I2, ATP6V0D1, CPSF6, CDH23, HAPLN2, KCNQ3, HAO2, VASH1, OR2AT4, CFAP184, LY9, SYCP3, DGKA, FBXO27, POU6F1, BCAN, AURKAIP1, CDK5RAP1, RAG1, DTX3, ZBTB8A, PI4KB, TTC24, BYSL, DLGAP1, SGPP1, DPT, YARS1, NUFIP2, KLHDC3, DGKZ, NDRG3, IL11, SETDB1, AFM, PRKCZ, ETV5, ZBTB34, KCNJ10, FLOT1, CLDN4, ECH1, KRT14, HDGF, PRELID1, DOK1, TSSK3, RBPJL, RAB3GAP2, SRC, FGFR1OP2, SHOC2, ANXA9, SYNC, C1orf116, CD300C, SLC25A19, SHISA7, NKX1-2, PSORS1C2, IGFBP6, POU5F1, ACP2, UNC93B1, GOLT1B, ANKRD40, TMC8, KRTAP3-3, ABCD3, PRR13, GRB7, TMEM17, FAM86B1, PIGM, ATP1A4, RPL7L1, ARF1, OAZ3, C1orf56, NUDT8, DHX16, CSH1, SLC5A10, REM1, ALDH3B2, TSPAN13, EIF4E1B, AFP, POU5F1B, OSGEPL1, IGFL1, CDH16, PPP1R14B, SGCA, HES2, UBAP2L, C1orf210, JUNB, KCNK7, CLDN3, HOOK2, SULT2B1, SNF8, TPM3, NANOS3, INHBE, ARMC7, B4GALT5, TMEM33, PDHX, TRIM26, MIB1, TRIM10, PPM1B, IFRD2, ZNF541, ZDHHC7, RFX5, TP53RK, KCNG4, HSD3B2, KRT33B, ERGIC3, CHD2, PRSS21, FGF21, TOB1, EHF, FRMD8, RELT, MADD, BPI, NADK, PXMP4, GRAPL, CXCL2, DCAF4L1, TBC1D3, TMED6, FGF3, RETSAT, S100A2, HNRNPL, ALDH3B1, POGLUT3, CXCL6, YWHAE, TRIM39, GPSM3, LCN12, GSS, TCHH, EXPH5, C4BPB, FCRL6, PTK6, SDF4, TOX2, RASIP1, SHE, WFDC12, DSG3, CR1L, AFMID, TPCN2, FBXL8, NEUROD2, CDC6, CALCOCO1, LCE5A, POLD3, LCN15, PSMC3, MEF2D, KRT18, RNF208, TIMELESS, SFTPB, BLK, ITCH, OSTM1, DDX5, PYGM, BSDC1, SPOCD1, GJA9, GBA1, S100A12, CD34, RAB11FIP1, LCN6, KRTAP2-1, TNFAIP2, GLI1, PGAP3, SIRT2, PGM2L1, TSC22D2, LDHAL6A, CXCL1, MYC, UGDH, SERINC3, HES4, KCNK5, TBX21, PSMB3, TTC39C, SLC2A4, FITM2, SEC61G, MYO7A, HPS5, OSGEP, WFDC6, MAN2A2, NPB, RBM28, WARS2, MATN3, ARHGAP28, TMEM54, ZBTB24, TRIB1, FKBPL, SLC1A5, POLR2F, DDIT3, CFB, C6orf136, IMPDH1, LRATD2, RSAD1, GON4L, LYPD4, TM4SF1, POLR1H, MIF4GD, FOS, SLC25A45, ZSWIM1, ICAM2, CD44, MEA1, KIAA1755, TADA1, HCK, BGLAP, CLSPN, STK4, VSTM2L, IL40, TSPO2, PI3, GRID2IP, AP2S1, KIF2C, STAT6, NAPA, CTNNB1, BAG1, PERP, RPS27, FGF19, TOMM40L, GDPD5, ZNF703, SYTL1, SCRN2, ZNF473, PMS1, GSTA2, TRIM11, CCR7, HNF4G, SP1, RGS10, KRTAP4-5, RSPH9, CCT3, TAF13, NCR3, TMEM79, ASCL2, FCER1G, RIT1, DEFB136, NUP210L, ZNF521, HNRNPC, TCFL5, RPL41, BAG3, RBM39, ADAMTSL4, ZNRD2, TRIM15, TNFRSF4, S100A1, ACOT7, SEMG1, IFI6, TAF4, HSPB7, PRKCI, CCDC24, CD164L2, USP17L2, INF2, ADRB3, CORO1B, BCAM, F12, SLC25A44, TOP2A, LETM1, SART1, KLHL30, GRPEL1, DRAP1, SELL, METTL2B, AIF1, DLGAP4, KAT2A, TECR, ASH2L, RBMS2, ASGR1, HSPA1B, MDFI, CRNN, GABPB2, TSC22D1, CELA1, AP2A1, BRF2, IQCC, TIMP2, POU2AF1, ZBTB12, LPIN2, S100A6, CLPTM1L, KCNG3, AIP, COMP, LY6G6D, LDLRAD3, KRT79, KLK8, UAP1L1, SPRR2E, TRIB3, WIPI1, TNNC2, CCR4, NFYA, CPSF4L, TTLL6, EPHB4, PTPRCAP, CD300LD, DEFB124, IDH2, PVR, TINAGL1, SACK1C, KLK10, SPRR2B, CALML6, VCF1, CABLES1, EYA3, TMEM129, CNP, SUOX, NEIL2, DDIT4, FOXO3, LMTK1, CDC26, SLC6A9, CAMK2N1, SACK1G, VSTM2A, PNMT, SLC6A4, TP53BP2, SCNN1D, KRT20, HCN3, SF1, PHRF1, SLC38A12, ELFN2, CCDC8, LCN10, RUSC1, NES, MRPS18B, SLAMF8, TM9SF4, EIF4EBP1, GH2, CXCL5, GALNT6, TXNDC2, GJC3, SPDYE1, PRDX2, NME1-NME2, AGPAT2, EI24, SMC3, TGIF1, RNF135, CSH2, HOXB2, HSD11B2, CCT4, FCAMR, H2AC25, ARHGEF17, LRRC39, BMAL2, TAOK1, P4HA3, TSEN54, DEFB134, YJU2B, B4GALT2, CEACAM3, AGPAT1, DCDC2B, LGALS1, RNASE2, COMMD2, LIPT2, GIPC1, RFX1, SSU72, CEBPB, SMARCD2, SCAND1, WWTR1, SLC6A19, SLCO2B1, SEC62, CSHL1, ADAMTS15, PUSL1, PRSS38, CC2D1A, SOAT2, UNK, EPHB3, GPS2, PEX19, C12orf75, COL9A3, ATF6B, FBXO47, BCL3, CD247, SLCO4A1, SLC8A2, B3GALT6, VPS45, TNFRSF1B, PHF23, TNK1, PRSS22, ARRB2, BLM, SLC30A9, SPRYD3, TSPAN17, MAEL, RLN3, NRM, HYAL1, WFDC10B, COX7A2L, FAM187B, DUSP5, VARS2, IQGAP3, SLC43A3, LRRC31, ERBB3, GPA33, PDP2, MRPL9, ZRANB1, SNAPIN, POLG, EGFR, STAU1, YES1, PRIM1, PA2G4, KRT28, CAPN5, DNAJB12, BRD9, RPS11, KLHL17, SUPT16H, SRM, MECOM, BIRC3, COL1A1, RNASE13, EME1, TGIF2, FABP3, DCST1, GARIN1A, ACBD3, KIF3B, REG4, RHCG, H3-4, HINT1, CYB561, PLA2G4E, RPS19, TLCD4, LSM1, KPNB1, EHMT2, CUL9, MRFAP1, KLB, TMEM63B, KRT13, SLC34A1, IRF2BP2, C2, ASIP, PER2, HOXC9, SMURF2, UBE2S, ENOSF1, CHD6, KRTAP9-9, C4A, SLC45A4, PODNL1, E2F4, NT5C, RUNDC3B, JTB, RARA, MYL12B, CFAP276, RAD23A, HARBI1, ZMYND8, DNAJB1, SYNPO2L, TRIM46, S100A13, TNNC1, C1QTNF1, GGT7, ZNF385C, SYNGR2, SELE, PHGDH, DCAF12, LZTS1, ALB, ADRM1, POLD2, PIP4K2B, CLCNKB, CAPG, TMEM179, LY6G5C, ZHX3, CA14, RPL23, EML4, CR1, CGB7, PAAF1, HAX1, SNTA1, CNIH2, PPME1, ARPC4, NTN5, PTP4A2, KLK13, GRIN2C, ZNF503, MARCKSL1, DAND5, CYB5B, F3, TREML4, GSTP1, KRT10, PEA15, FUCA1, PSAPL1, INHBC, KIF19, ITGA3, CALR, ADAM15, CHST15, SULT1C3, PKIG, APOBEC2, MICB, DRC2, KRTAP3-2, COG1, APOA2, OGG1, WFDC11, COMMD9, CALU, ADA, MRPL45, KRAS, NRARP, SPINT3, MRI1, RPA1, GGT6, MSL1, ARHGAP1, AQP2, B3GNT6, TMEM71, NEK8, EIF6, KRT39, GPR37L1, FBLIM1, PADI6, ZPBP2, SLC1A2, USP49, TAS1R1, TADA3, NVL, ARHGEF19, AGL, ICOSLG, TRIM40, NR1D1, TREML1, SLC39A1, PLEKHF1, TREML2, FLT3LG, VAMP8, FAM76A, S100P, SLC12A7, GADD45GIP1, GARIN5B, WFDC3, COL24A1, HCRT, DMBT1, INPP5F, TXN2, KRT27, EDF1, PEX6, DQX1, EGFL7, ATAD5, LINGO4, PDGFA, CORO6, CXADR, ZMYND15, IGSF22, PLCB3, GSTA5, ADAMTS4, IRAG2, SPHK2, WDR88, SAP25, TMC6, STBD1, ZNF710, LARP4, GARIN1B, CACNB1, TMEM92, PDCD4, SAP30BP, UNC5CL, LGALS4, TAF1L, NKD2, RINL, MLLT11, MAMDC4, CHRDL2, MYNN, GPR160, ERCC1, IL24, EIF2S2, ACSS2, VSIG8, AEBP1, CRELD1, CASQ1, IFIT2, KCNS1, CLCF1, TGM2, SELP, ZBTB48, INS-IGF2, FAM168A, CLEC17A, CNN3, FNDC5, PARD6B, SHC1, FBXO17, YARS2, ACTG1, SMCHD1, LYRM7, PSORS1C1, RNASE3, ANKRD13B, CAPN12, TMEM125, PLXDC1, TNFRSF18, SLC19A2, CEBPA, PHYHIP, AK1, CKB, SMARCE1, TP53I13, PHLDB1, ZNF93, B4GALT1, CD79B, LY6G6F, UCP3, HOXB13, ADPRS, LLGL2, ZMYM1, C11orf24, MTMR14, BBC3, MRPL27, ORMDL1, KCNN3, GSDMB, AMHR2, BANF1, S100A10, POLG2, BEND4, WFIKKN2, ASB4, SPAG17, DSC2, GAL, EHD2, GSDMA, KRT12, PIGT, MYBPC3, TOMM20, MESP2, AQP7, MSH5, NCDN, ABHD15, CDCA7, TMEM115, GIP, C11orf68, LGALS9, AP3M2, ANXA2, PCBP1, HM13, RNASE6, DPH1, KLHL11, DEGS1, HSF2BP, ANKAR, CASZ1, CHMP6, KLK7, UNC45A, PLEKHG4, SLC39A13, NEU1, DBT, STRN4, MIB2, RAB11FIP4, HMGCS2, DBNL, SPACA3, TARBP2, MRGPRF, KRTAP1-1, MYBBP1A, TBX10, LAPTM4A, ARMS2, KCNN4, PPOX, RNF112, DNAJC4, ARHGDIA, LASP1, WNT11, PDE6D, YBX2, VSTM2B, CA11, SULT1C2, MMP23B, PLA2G4F, ZDHHC1, POLM, ATP13A3, PYCR1, CD164, TSNAXIP1, F5, S100A14, PKLR, FUT7, HYAL2, CACNB3, PRPH2, GHRH, ATP1A2, TRIP13, ELF5, SHF, STARD3, KRT19, CIAPIN1, ACADVL, GGA3, ZNF219, LCA5, IDO1, SH3BP1, METTL4, ENGASE, LMNA, IGF2BP2, CHCHD1, ASNSD1, SPATA2L, HOXC4, LTBP3, EIF5A, KLHL26, GUK1, PTGES3, ADORA2A, SIRT7, CBX1, WFDC10A, KLK11, TLCD1, TSPAN1, TMEM203, HPCA, OXER1, RPP25, DPP7, MDC1, ZNF705D, DMRTC2, ARL8A, SPATA2, COMMD1, SNRPC, PIGU, C1orf35, CLIC3, AGR3, CD46, CHPT1, PSMA7, MATN4, RPRD2, PTK7, ECHDC3, UNC119, KLHL21, SP6, SLC40A1, GTF2H1, DNAJB13, TMEM44, TPPP3, LAMA3, LHPP, PNPO, DHX58, CLK2, BSPH1, RBM12, PF4, HRH4, SCN4A, TSHZ2, TMPRSS2, UBE2J2, SMAD7, CD244, MYL7, GABRD, MAFB, HOXB1, ODAD4, RTBDN, OTOP3, ENTREP3, FAM78B, PCBP4, MRPL38, TFEB, EMILIN3, HTRA1, AZGP1, RASSF1, ASXL1, MYOZ1, SLC30A10, RBCK1, TK1, C10orf120, IER5, SCARF1, TMEM134, PFKFB2, LIPH, PCGF2, HSD3B1, RBBP8, DSC1, EFNA3, MYBPHL, SLC34A3, GRAP, MYB, PTCRA, FBXL20, PYROXD1, GRIN1, TRAF4, CPN2, CDK5RAP3, OBSCN, SEC16B, GNG8, LDHC, KCNK16, RDH16, MCM3, MICALL1, S100A16, THRA, DCLRE1B, MRPL14, DNAJC7, EPN2, APH1A, GATAD2B, ARL6IP4, RECQL, CCHCR1, C8G, TTBK1, PTGDS, AQP3, NPFF, ARL2BP, BZW2, EDC4, NDUFS2, OVCA2, NME6, LIPA, POLH, CEACAM4, DVL1, ERAL1, WFDC2, KRT222, LRFN2, TRRAP, THEM4, DEFB135, HSF4, SRI, SERP2, GOT1L1, HTRA3, TERT, IGFBP4, COL16A1, TRNAU1AP, PRR3, SNX11, LCN8, OMG, CD84, CNPY3, HNF1B, ZNF740, MCL1, HTR6, RCC2, BRMS1, PADI4, DSG2, KRT80, LMAN2, CXCL16, SH3BGRL2, PBXIP1, RHBDL2, GP5, SELENBP1, CRYBA1, KPNA7, POGZ, CEACAM21, KLK12, WFDC1, IDO2, LBP, JAGN1, KRTAP4-7, DDX23, GUCA1B, SERPINF2, SPDEF, IARS2, PLA2G2A, ZBTB7B, KHDRBS1, IER3, BAZ2A, SCYL1, SPATA20, ATP6V1G2, CABLES2, TM4SF4, LMTK3, ARNT, SDC1, SCARB1, ROMO1, SLC9A8, HRAS, RTN4RL1, SPOCK2, PRPF4, FRS3, CD300LB, KIF6, ZNF589, TMEM86A, ZNF853, NIBAN2, BTBD19, LCNL1, IL17RC, RORA, MYL10, MPZL1, PTGIS, USP36, MAMSTR, HLA-B, PTPN1, IL6R, B4GALT6, GABRP, KRTAP4-1, WIPF2, ACAP3, TRA2B, ELN, DDX10, KLHDC9, CRIP3, PMVK, PSRC1, SPRR2G, EYA2, ESCO1, WASF2, FKBP11, ELF3, TNFRSF8, CIDEC, SLC38A3, TOLLIP, SEMA4B, NECAB3, EPN3, CRP, LSM2, ZNF628, DNAJC25-GNG10, GSTA3, SLK, CAPN2, KCNK15, HES3, SH2D6, VHLL, CASKIN2, SPI1, KLF5, SPEM1, ELMOD3, AGRP, POLR1G, HOXB5, PDXK, KRT9, CD248, SIRT1, CCNL2, HAAO, R3HDML, RNF39, HDAC1, RNF181, STAR, LSM14B, LRRC56, ESPNL, KLK9, VPS33B, PHAF1, FANCD2, KRT31, CKS1B, SOCS7, POLR2C, FCN3, TBCC, UBA52, KRTAP2-4, PLAUR, PMF1, OTOP2, DBP, PTGER1, GNL1, CHMP5, KRT7, DAP3, ST14, C22orf23, DSG1, HLA-C, FLAD1, NHSL3, DEFB119, CAPZA2, TNS4, RCC1, CREB3L4, GSTO1, OGFR, TERF2, SNX21, H3-3B, MRFAP1L1, RNF125, MLLT6, EIF1AD, TXLNA, CDC42SE1, JPH2, PIP4K2C, GPR152, LGALS7, TCF19, LUC7L3, RAB37, TPPP2, EMILIN2, HRNR, TP53TG5, BRPF1, APLNR, LGALS3BP, MED1, CLCNKA, ACOX3, WNT9A, FIBP, RNF5, SIGLEC7, SH3TC1, SEMG2, TCHHL1, PGAM2, IL18R1, KIF7, CYTH4, SF3B2, RPL13A, ENSA, MXD3, GALK1, KRT35, PNKD, SIVA1, GPR62, BTC, PITPNM1, LTA, TREM2, UFC1, OPA1, HHLA1, SMARCC2, PSMD3, PDK4, DUSP23, ATF7, GOLPH3L, KLHL14, MYCBP, SS18L1, WBP2, RPS8, SSH3, GRK6, SPAG4, MAFG, ZNF687, RXFP4, TIGD4, CAPN11, DNAH8, SEMA4F, RHOBTB1, SPACA4, ACY1, NFE2L2, KRTAP1-5, ZNF774, RHBG, RILP, POLD4, CSAD

Column: 41467_2023_39263_MOESM4_ESM.xlsx-Suppl_Data_5-Unnamed_3
Caption: We performed a whole-genome sequencing (WGS) analysis of 8**1**  Supplementary Datasets
Genes (12): CLDN18, SIN3A, ANKRD11, TP53, FDFT1, MUC6, ZNF536, RNF43, ARHGAP26, PRUNE2, RHOA, WRNIP1

Column: 41467_2023_39263_MOESM4_ESM.xlsx-Suppl_Data_6-Unnamed_10
Caption: We performed a whole-genome sequencing (WGS) analysis of 8**1**  Supplementary Datasets
Genes (187): PPP1R1B, MYC, PEDS1, PNMT, C6orf136, LPIN2, SLC6A18, MRPS18A, SLC39A5, LMNA, NR1D1, STARD3, ZFP36L2, SYT11, MIEN1, CEBPB, VEGFA, TCAP, PA2G4, ELF3, IRF2BP2, OXER1, CIMAP1D, TGIF1, MSL1, FKBP10, TAF4, PEDS1-UBE2V1, LRRC34, MOCS3, GATA6, GPR160, MIB1, MIP, PHC3, SMG5, KCNG1, PSMA7, NKD2, THBS3, MYOM1, SLC9A8, OSBPL2, RPL41, SNAI1, SFTA2, ADAM15, ERBB2, RBM34, CLK2, BRD9, INS, LRRC10, ARL8A, KRT14, C11orf21, DDR1, SLC12A7, RNPEP, CS, BGLAP, LRRC31, CLIC3, SPRYD4, MUC21, CCNE1, NEUROD2, PGAP3, ADRM1, TUBB, FGF3, ABCA7, ARHGEF2, ATE1, C19orf12, TSPAN32, THRA, POP4, GBA1, MED24, SMARCC2, KLF5, YEATS4, MYNN, HAP1, PTPN1, UQCRFS1, POLRMT, SPATA2, RNF126, CTAGE1, MYL6B, DHX16, PTPN7, ORMDL2, TERT, SHISA4, SLC34A3, C6orf15, LAMTOR2, ABCF1, GATA5, IKZF4, NRM, MYL12A, SEC62, PRR3, LRATD2, UBE2V1, CPSF6, MYL6, RIT1, PMF1, MDC1, FGF19, CABLES2, DPM3, RAB25, MDM2, POU5F1B, TMEM203, RXFP4, FLOT1, LYZ, RSPH9, INS-IGF2, ABHD3, PSORS1C1, TIMM17A, PPP1R10, ARID4B, LSM14B, CIMIP2A, LAMA5, CSF3, MYL12B, ZDHHC11, PTGDS, NSMCE4A, POLR2E, DPM1, GPR37L1, SHC2, HRH3, IER3, CCT2, TRIM46, SUOX, CCND1, SLC6A19, DNAJC14, RPS21, LRRC26, SAMD7, TOMM20, FGFR2, LRRIQ4, EFNA4, SSNA1, FECH, MEX3A, MRPS18B, IGF2, CNPY2, HAAO, URI1, NRARP, SCAMP3, NPDC1, GRB7, EFNA3, MECOM, PLEKHF1, DCST1, GNL1, ESYT1, MEF2D, SLC25A44, GAST, TH, RNF114, MTX1, VARS2, UBQLN4, ENTPD8, JUP, VSTM2B
